Source: Rummagene, which extracts columns of genes from supplementary tables. Genes are given as human symbols even where the study used another organism, and not in the table's order.

Genes (5): RPS6KA2, SBNO2, DMAP1, SETBP1, SOCS3
Column: 41598_2018_Article_34003.nxml--Nearest_gene
Caption: The epigenome-wide differential methylation analysis revealed **2**  Significant differentially methylated sites adjusted for covariates and cell compositionCOX6A1P2/ FGD2SBNO2TEX41—RPS6KA2IGHE/IGHG1/IGHDDMAP1SOCS3SETBP1

Paper: PMC6218540
